Paper: PMC12847549
Gene lists read by software from the paper's tables and supplementary files (Rummagene). Names were converted to human gene symbols, whatever the organism studied; row order is not kept.

Column: 262_2025_4297_MOESM1_ESM.pdf-26-gene
Genes (44): CTCF, MEF2A, NFAT5, VDR, ASXL1, SREBF1, ZNF410, NCOA1, FOSB, BTAF1, ZNF224, ELK3, ZFP36, ATF2, TNFAIP3, KLF9, ASH1L, STAT3, TAF5, NAB1, HDAC5, GABPB1, SPEN, JARID2, ZNF148, COP1, NELFCD, SP2, STAT5A, NR4A1, IRF3, ZEB1, EED, GATA3, SERTAD1, TSC22D3, NR4A2, JUNB, AHR, ZEB2, NFYC, NCOA3, NFATC1, NR1H2

Column: 262_2025_4297_MOESM1_ESM.pdf-27-ARNTL
Genes (42): AHR, NFIL3, BMAL1, ETV7, SOX4, BTG2, NR1H2, KHDRBS1, TRIM16, VDR, ID2, TFCP2, IFI16, MEF2A, KLF3, ZFP36, ING4, FOXK2, MAFK, ZEB1, NAB1, ASXL1, PCBD1, CDC5L, MAFG, PBX2, VHL, CTNNB1, NFKBIZ, NELFB, FOXO1, RFX5, HIF1A, RBPJ, BARD1, AIP, BACH1, MTA1, BATF, ETV1, PRDM1, ESRRA

Column: 262_2025_4297_MOESM1_ESM.pdf-28-ATF7
Genes (45): CHD4, UBTF, MXD1, ETV1, TGIF1, NFATC2, NRIP1, AHR, PRDM1, HOXB7, HIF1A, XBP1, HIPK2, DAXX, CBFB, SIRT2, RBL2, TSG101, NFKB2, KLF3, JARID2, ELL, MEF2A, GATA3, BTAF1, TRPS1, TBX21, RELB, YY1, IRF9, SPEN, XRCC5, BACH2, MCM5, HLTF, FOXP3, VDR, E2F4, NFKBIA, SLA2, ELK3, JUN, HDAC7, RUNX3, NFATC3

Column: 262_2025_4297_MOESM1_ESM.pdf-29-NR3C1
Genes (45): BIN1, TIAL1, ARNT, NAB1, BARD1, SNIP1, SF1, BATF, APC, EPAS1, STAT3, PTTG1, HNRNPR, PCBD1, ATF6, YEATS4, FUBP1, CEBPZ, BMAL1, MTA2, CTNNB1, RBPJ, PRDM2, BACH1, ILF3, ZFHX3, CTBP1, EGR1, ATF4, DNMT3A, CLOCK, RFX5, PML, SFPQ, ID3, HMGA1, NFKBIZ, XPC, LMO4, EAPP, IRF3, CNOT8, ATF2, ATF1, NR4A3

Column: 262_2025_4297_MOESM1_ESM.pdf-30-E2F6
Genes (45): NFKBIA, CTCF, PRDM1, SUPT3H, BTF3, MAFF, KLF13, CEBPD, NR4A1, IKZF1, GATA3, TLE5, SND1, SUZ12, FOS, MYBL1, FOXM1, NRIP1, ZEB2, FUBP1, ID3, TTF2, EWSR1, HSF1, YEATS4, DEK, TIAL1, KLF4, XRCC6, MDM2, SCAND1, SATB1, NFAT5, E2F8, NCOA4, NFKB2, TGIF1, NFKBIB, ZFP36L1, HMGB2, GTF2I, NCOR1, HIC1, PURA, PHB2

Column: 262_2025_4297_MOESM1_ESM.pdf-31-RBPJ
Genes (45): KLF13, ID3, DDB2, BACH1, CDC5L, NFIC, IRF8, SSB, ING4, ETS2, ZHX2, HSF1, RBL1, NAB1, RFX2, NFKBIZ, IRF1, COP1, MEF2D, SPEN, IKZF1, TTF2, PA2G4, SOX4, BATF, NR3C1, EZH2, ZNF410, NFATC1, ATF1, NFYC, MCM5, ILF3, AHR, TRIP6, SMARCB1, HDGF, NFATC3, NONO, MBD2, BARD1, SKIL, VDR, MED1, PURA

Column: 262_2025_4297_MOESM1_ESM.pdf-32-CDCA7L
Genes (45): PA2G4, RBPJ, HMGA1, CTNNB1, SCAND1, FUBP1, E2F4, EOMES, STAT3, ZEB1, CTCF, IRF2, IKZF1, RORA, PRDM1, ARNT, BATF, MEF2A, HNRNPR, HMGN1, STAT4, EHMT2, FOXP1, KHDRBS1, IRF7, BCL6, TGIF1, RARA, XBP1, NSD2, SLA2, TRPS1, HIPK2, BRD7, MAFG, HDAC7, LEF1, CREG1, ZEB2, TCF7, KLF3, CITED2, NFAT5, NFIL3, SETBP1

Column: 262_2025_4297_MOESM1_ESM.pdf-33-IRF2
Genes (40): HIPK2, MYBL1, HLTF, NFAT5, PLAGL1, DEK, SUZ12, CEBPB, TGIF1, AIP, STAT3, ARNT, KHDRBS1, HEXIM1, DENND4A, POU2F1, CDCA7L, ETV1, POU2F2, PRDM1, HMGN1, NSD2, GATA3, IKBKB, SPEN, EOMES, FOXP3, NFATC3, BARD1, MDM2, RELA, NFATC2, TLE5, GFI1, NONO, SETBP1, RUNX3, ZEB1, RBPJ, KAT2B

Column: 262_2025_4297_MOESM1_ESM.pdf-34-PRDM1
Genes (45): IKBKB, CBFB, SP100, CREB3, CDC5L, YY1, ATF4, CHD4, EED, VDR, TBP, TRIB3, DR1, PREB, NFKBIB, BMAL1, EPAS1, ATRX, SP4, IRF5, HNRNPD, RFX5, NFKBIZ, HDAC7, SOX4, NFAT5, NELFCD, SLA2, ENO1, HTATIP2, ZBTB17, RBBP7, GABPB1, STAT4, HLF, MCM5, BARD1, HNRNPR, E2F3, TCF7, GATA3, IRF3, COPS5, NFYC, DDB2

Column: 262_2025_4297_MOESM1_ESM.pdf-35-ZEB1
Genes (38): RUNX1, POU2F2, PA2G4, XRCC6, AATF, EWSR1, HTATIP2, SETBP1, KLF3, GABPB1, CTNNB1, ETV7, VDR, BATF, ASXL1, PRDM1, IRF2, FUBP1, CNOT8, REL, NFAT5, NFKBIB, ZEB1, DMAP1, NRIP1, RBBP7, PTTG1, SNW1, TCF7, CEBPG, TIAL1, ZNF143, BACH1, EED, TRIM16, ENO1, FOXP3, SCAND1

Column: 262_2025_4297_MOESM1_ESM.pdf-36-ID3
Genes (38): PLAGL2, NCOA2, FUBP1, NFYC, KLF2, FOXO1, HDAC7, PRDM1, SPEN, STAT5A, ETV7, SMARCB1, NFKB2, BMAL1, SMURF2, NFKBIB, VDR, IRF2, RFXANK, POU2F2, ELK1, GABPB1, RELB, NR1H2, ENO1, FOXP3, STAT3, CREB3, KLF12, BACH1, LEF1, NAB1, ASXL1, EED, BMAL2, BATF, PTTG1, NPM1

Column: 262_2025_4297_MOESM1_ESM.pdf-37-TSG101
Genes (45): BATF, ELF4, IRF5, NFKB2, GATA3, SRSF1, RBBP7, CREB3, KLF12, NFAT5, FUBP1, GABPB1, IRF2, NFKBIZ, STAT5A, ZNF410, RFX5, AIP, EZH2, KLF8, PDCD11, BMI1, TRIB3, PTTG1, DR1, BMAL1, ELK1, PLAGL2, NCOA3, TTF2, TCF12, CTNNB1, RUNX1, E2F3, CDC5L, PLAGL1, VDR, ZEB1, ENO1, ID3, ILF2, HTATIP2, DNMT3A, LRRFIP1, XRCC5

Column: 262_2025_4297_MOESM1_ESM.pdf-38-PA2G4
Genes (7): NCOR2, DMAP1, ASXL1, HDAC3, AATF, TRIM16, RXRA
